Paper: PMC9094742
Gene lists read by software from the paper's tables and supplementary files (Rummagene). Names were converted to human gene symbols, whatever the organism studied; row order is not kept.

Column: elife-77019-fig1-data1.xlsx-1_Myelin_MSe_332-gene_name
Caption: method; Silva et al., 2006. When assessing myelin by MSE, we quantified 332 proteins (**Figure 1—source data 1**)  Label-free quantification of proteins in human central nervous system (CNS) myelin and white matter homogenate by two different data acquisition modes.Identification and quantification data of detected myelin-associated and homogenate proteins. Tryptic peptides derived from two technical replicates (replicate digestion) per five biological replicates were analyzed by liquid chromatography–mass spectrometry (LC-MS) (10 runs per condition in total). Proteins (false discovery rate [FDR] < 1%; two peptides/protein) and peptides (FDR < 1%; ≥6 amino acids) were identified by database search against the UniProtKB/SwissProt mouse database using ProteinLynx Global Server (PLGS). Data were postprocessed with the software package ISOQuant to calculate absolute in-sample amounts for each detected protein based on the TOP3 approach. Reported abundance values are defined as the relative amount of each protein with respect to the sum over all detected proteins (ppm, parts per million [w/w] of total protein). Typical contaminant proteins like albumin, hemoglobins, keratins, and trypsin were filtered. Tables are sorted by description (column D) in alphabetical order
Genes (331): HSPD1, CFL1, SEPTIN5, ATP5F1C, EHD1, RAB2A, GNAZ, CAMK2B, MOBP, CSRP1, ATP6V1B2, HSPA12A, CNTNAP1, CYCS, RAB5B, VDAC3, GNAT3, ATL1, BASP1, EZR, TKT, DNM2, RAB5C, SLC25A5, LSAMP, ENO1, HDAC11, GNAI3, SLC44A1, GNAQ, MDH1, SEPTIN4, ALDOA, SLC12A2, CAMK2D, PEBP1, TPPP3, DNM1, GLUD1, MDH2, NEFH, GNG7, YWHAG, NEFL, RAP2A, SHISA4, ALDH7A1, SVIP, ATP6V1A, ATP5PD, TNR, ARL8B, TUBB, EPB41L2, GPI, DNAJA1, PPIA, NSF, RAB6A, DYNC1H1, LYNX1, VSNL1, TUBB6, DPYSL3, RAP1A, GNAI2, PKLR, TUBB1, TUFM, CALR, PRDX3, CBR1, ATP12A, RAB7A, CLTC, MYADM, UQCRC2, SLC25A4, OPALIN, ENO3, RAB39A, SEPTIN14, PMP2, HSPA1L, DYNC1LI2, TUBA4A, USP5, LDHA, NAPB, HSD17B12, FHL1, VDAC1, DES, TUBB2B, CAMK2G, CADM2, SORD, RAB8A, SOD2, ATP5PO, PFKP, IGSF8, MAPRE2, RAB4B, POTEI, KCNAB2, MIF, NAPA, CNDP2, ATP4A, HSPA6, RHOB, MAP6D1, COX4I1, SPTBN1, ANLN, UQCRC1, PIN1, DSTN, PDHB, GNAI1, CFL2, RAB10, CA2, NCAM1, SFN, ACTR1A, ANXA6, YWHAQ, SIRPA, RDX, GDI1, CYC1, TPI1, RAB14, CNTN1, EPB41L3, SLC25A31, CTSD, NME2, GNB3, PGRMC1, ALDH5A1, PURA, YWHAE, SEPTIN11, RAB1A, CNP, PFN1, RPS27A, PRKCB, RAB12, PLEKHB1, DYNLL1, PAFAH1B1, ACO2, CD47, PKM, STX1B, INA, PRDX1, GAPDH, RAB15, TSPAN8, ATP5F1B, PRKCG, LLGL1, ARF4, STX1A, ENPP6, DYNLL2, COXFA4, SEPTIN2, ATP1B1, DNM3, MAOB, YWHAZ, H3-3A, S100B, RAB1B, ARF5, BIN1, SLC25A3, YWHAB, IDH2, KCNA2, NDUFS1, HSP90AA1, PCMT1, H4C1, ATP1A2, ASAH1, MAPK1, GDI2, RAB35, VIM, ENDOD1, NME1, GNG3, VCP, TF, MBP, RAB4A, MARCKSL1, HSPA2, SEPTIN7, ATP1A3, RAP1B, MAPT, PRDX2, RAB13, LDHB, STXBP1, MSN, CADM4, PADI2, ALDOC, JAM3, CKMT1A, EHD3, MT-CO2, PDIA3, TUBB4A, PHB1, EEF1A1, CRYAB, TUBA8, SEPTIN10, PHGDH, GLUL, TPPP, FSCN1, RAC1, PDXK, DPYSL5, DNAJC5, PRKCA, GNAO1, CD81, GNAT1, PRDX4, HADHA, CD9, PGAM1, ALDH6A1, GNA14, CADM3, TUBB3, LANCL1, MOG, GNAS, MYO1D, INF2, BCAS1, RTN4, ENO2, CYB5R3, ATP1A4, GNB2, THY1, EEF1A2, CDC42, SPTAN1, TUBAL3, ATP5F1A, PLP1, SEPTIN9, GLIPR2, AP2B1, KRAS, GSN, HEPACAM, MAPRE1, DPYSL2, POTEE, GOT2, GNAL, RAB8B, VDAC2, ANXA5, YWHAH, NDRG1, LGI3, ATP5MF, MAG, CYRIB, HSPA8, MAP1B, GNA11, RUFY3, SIRT2, GNB4, TUBA4B, RAB3B, QDPR, TUBB2A, ATP1A1, RHOG, PLLP, CLDN11, HSPA5, RAB6B, ARF3, CEND1, SEPTIN8, RALA, GNA13, GFAP, VAT1, CRMP1, RHOA, DPYSL4, NFASC, NDUFV1, HSP90AB1, CBR3, NAPG, PRNP, RAB5A, NEFM, HAPLN2, SLC25A22, DCTN2, SBDS, CAMK2A, CKB, SLC25A6, CD59, ATP5PB, ALDH4A1, GNB1

Column: elife-77019-fig1-data1.xlsx-2_Myelin_UDMSe_835-gene_name
Genes (830): EEF1A2, CRMP1, DYNC1LI1, CAND1, RAB5C, PRDX4, NME2, AP2A1, RAB6A, CAPN1, CNP, AP2A2, NDUFA13, KCNA2, MAPT, FTL, PPP2R2A, RAB21, MARCKSL1, ALDH9A1, PRDX1, H3-3A, NDRG2, ERMN, MAP2K4, HSPA2, DCTN1, MYO18A, OXSR1, ATIC, ARF4, DUSP15, GNAS, NEFL, CADM4, MYL6, CADM3, ATP6V1H, SORD, GLUD1, GPM6B, FGB, VAMP3, PHF24, KPNB1, NDUFS7, KCNA3, ATP6V1B2, NDUFA12, IDH3A, RAP1A, OPALIN, MYH11, CLEC2L, SLC25A11, GSN, HSPA9, PTGES3, DYNC1H1, YWHAB, CKMT1A, MDH2, NAP1L4, SEC22B, EIF4A1, DCTN4, MAP6, KIF21A, ME3, MAP1LC3A, IGSF8, LANCL1, NDUFA9, DLG1, CHMP4B, MAP1B, RAB4B, CACYBP, P2RX7, PDHB, DNAJC6, ARPC5, ARL1, SNAP91, TBCB, GNAO1, ZDHHC20, CNTNAP2, CPM, UBA1, PRKCE, SEPTIN4, CST3, DSC1, DLAT, RPL13, NPM1, RPL4, RAP1GDS1, ANXA11, CHCHD3, FSD1, GLTP, PDIA3, MGST3, RPS3, HSP90AB1, RUFY2, KBTBD11, MAPRE3, C1orf198, PALM, PHGDH, USP5, HSD17B4, ECHS1, CFL1, PIP4K2B, PRXL2A, ALDH6A1, PFN1, PRPH, ACOT13, HCK, CAPZA2, MSN, HSPE1, ACTN2, RAB35, FSCN1, RHEB, ARPC3, HSPA8, GLS, ACAA2, RACK1, MYADM, SLC44A2, PHYHIP, PPP1CC, CYB5B, TF, HSD17B10, GNG7, UBXN6, CD9, ACO2, SEPTIN9, PPP2R5D, TALDO1, CNTN2, SLC25A22, UQCRC1, HSPD1, GPRC5B, TPD52, RALA, SEPTIN7, EPB41L3, NSF, ANXA5, FMNL2, CD82, NDUFS4, ABAT, ADAM10, RPL30, IMMT, RTN1, UBE2V1, ALAD, FLOT2, KIF2A, SPTBN2, CD47, PTP4A2, MYH10, SUCLG1, MAP2K1, NDUFB7, PC, FOLH1, NPTN, MYL6B, ALDOA, EZR, NME1, H1-0, PRPS1, YES1, TUBB4B, HINT3, IDH3B, AP2B1, PLCD1, PYGM, DDAH2, ALDH7A1, DLST, VAPB, GNG2, ARF6, NCALD, DYNC1I2, RPS20, NDUFB11, OMG, SHTN1, RAB39B, NECTIN1, SIRPA, PACSIN1, FN3KRP, PAICS, LDHB, GPM6A, CRYM, SIRT2, RPLP0, MOG, RAB3B, RAB6B, HNRNPA2B1, NDRG4, LGALS1, SYNGR2, STX1B, NNT, MAP4, PLPBP, NDUFV2, NDUFA11, PPIB, TSPAN15, ENDOD1, DCLK1, PLEKHB1, GSTP1, PDCD6IP, ATP5F1D, PGAM2, RAB8A, SEPTIN11, ATP12A, CYRIA, HNRNPC, APMAP, NDUFA8, SLC25A12, RAC1, PCBP2, RAB8B, PTPRD, ARHGEF2, ADD3, CPNE2, HSPB1, GPD1, VPS35, PLEC, PPP2CA, GNB4, EEF2, ATP1A2, ALDH5A1, CA2, YWHAZ, VIM, ATP6V1C1, MAPK1, HSPA5, LGI1, DYNC1LI2, DSG1, OTUB1, HSPA6, RAP1B, RAB4A, ATP1B1, MAPRE2, GNG3, ALDH4A1, JAM3, NDUFS2, FLG2, VPS13C, PLAAT3, ARL8A, PPP2CB, ATP5PB, CMTM5, GNAQ, PRDX3, RAB2B, ASS1, PRKAR1A, TUBAL3, CLDN11, VPS4A, CYFIP2, CADM2, SOD2, VAPA, LMNA, GDAP1, GLUL, FABP5, ENO1, MAP2K2, NDUFS8, HADH, SBSN, DPYSL5, GNG12, LIPE, CLASP2, SLC25A4, SFXN3, INA, RAB14, NDUFA10, CANX, SEPTIN5, ECH1, SPTBN1, PADI2, GFAP, LLGL1, TUBB8, SNX1, KCNAB2, NCAM2, FASN, NDRG1, DIRAS2, NDUFB10, CYCS, MBLAC2, SDHB, FGG, DLD, SNRPD3, BASP1, SH3GL2, PRKACB, FAM177A1, MOBP, PPP1R14A, STX1A, VCAN, ACTR3, ARL6IP5, LPAR1, S100B, RAB5A, PAFAH1B2, CLTC, CD200, CCT2, PHLDA3, LDHA, MYH9, FIS1, PLCB1, RAB22A, GET3, PGK1, CMPK1, FBXO2, GRHPR, CYC1, ERLIN2, NIPSNAP2, PRNP, STK39, VDAC2, CS, IDH3G, STRAP, TPI1, SEPTIN8, TOMM70, CTSD, PURA, HADHB, GSTM3, CKB, NDUFA2, CAT, STXBP6, SBDS, LANCL2, SEPTIN3, CAMK2G, DNM2, COX6C, HAPLN2, COX4I1, PCMT1, CNRIP1, DAAM2, OPCML, NDUFB9, GJA1, MPP2, NDUFV1, CDC42, ATP6V1G2, H1-4, CD81, DPYSL2, GNAI3, PPIA, BIN1, PSMC3, ATP1A4, TUBB, CAPZB, H4C1, DPYSL3, PICALM, RAB5B, SCRN1, TRIM2, MAPRE1, LSAMP, ATP2B2, RAB3A, MAOB, ARHGDIA, KLC2, P4HB, PSAP, CAMK2D, SORT1, METAP2, RAB18, SAR1B, ALDH2, PIP4K2A, PRKCA, BCAS1, MT-CO2, CCT3, NAPG, MAG, RAB1A, SRI, RAP2A, ATP2B1, TNR, PMVK, MDH1, SLC25A6, CAMK2A, PFKL, ABHD10, GLIPR2, NFASC, CCT5, CDK18, ATP5ME, ATP4A, DNM3, CBR3, VSNL1, H1-6, TUBB6, NDUFS1, GNAZ, CAMK1D, NTM, CTNNB1, HSPA12A, ATP2B4, ENPP6, SSBP1, DDAH1, TPPP3, ENO3, QDPR, PTGDS, CNDP2, GANAB, RAP2C, CARNS1, ACTR1B, RALB, RTRAF, CYRIB, ANK2, DNM1L, DCTN3, RNH1, FH, KIF5C, ARHGEF18, RPS27A, OGDHL, SLC25A5, KLC1, CDC42EP1, SYP, UQCRFS1, SAR1A, DYNLL2, GDI2, RAB10, AP2S1, ACTN4, RAB30, DPYSL4, PGRMC1, POTEI, SYT1, SEC14L2, TKT, NAPEPLD, ENO2, RAB43, TPPP, GOLGA7, MYH14, ATL1, CALR, PPP1CB, GNA13, ADD1, RHOB, FTH1, HEPACAM, CCT4, NEGR1, NCAM1, HSP90AA1, PDHA1, DCTN2, TSPAN8, LHPP, PARP1, GNG10, NDUFS3, GOT1, SLC44A1, CFAP74, SPTBN4, ATP6V1A, NIPSNAP1, MYO5C, PFKM, INF2, TRAP1, COXFA4, EIF4H, TJP2, CRYAB, CFL2, NAPB, GAPDH, FYN, SH3GLB2, AP2M1, HPCAL4, SCCPDH, COX5A, RHOG, SVIP, MYO1D, PSAT1, ATP5F1C, ADAM22, CNTN1, NAPA, PLLP, TST, DNAJC5, FHL1, PGAM1, RAP2B, IDH2, ANLN, HDAC11, AKR7A2, SEPTIN10, SKP1, GNAI1, ERCC6L2, NAP1L1, RAB15, TUBA8, GNAI2, ATP6V1E1, GOT2, ACTN1, SLC25A3, ATP6V1B1, PHYHIPL, SEPTIN14, TOLLIP, KRAS, ATP2A2, CAPNS1, CD59, EPB41L1, PIN1, LYNX1, ZNF469, APOD, HRAS, HAGH, PFKP, CISD1, DDX1, CAMK1, DNAJA2, YKT6, ACTR2, KIF5B, CAP2, FN3K, SLC12A2, TCP1, STX7, NEFH, CLU, TUBB3, ASAH1, SFXN1, CNTNAP1, VAMP2, DNAJA1, PYGB, ATP6V1D, DNM1, VCP, ACTR10, NDUFB1, GPX4, TPP1, RHOA, S100A1, NDUFA6, COX7A2, ADD2, SLC3A2, GNA14, OPA1, PLP1, CCT8, EPHX1, CRIP2, ACLY, BSG, RUFY3, SNAP25, FLOT1, ANXA1, MBP, C3, EEF1A1, CLDND1, RAB2A, ATP5PO, HADHA, TUBB2A, PDXK, ACAT1, OXCT1, ADAM23, AARS1, VAT1, PFN2, RIDA, RTN4, HMOX2, CCT7, ACTR1A, PARK7, CBR1, YWHAH, ATP5F1B, MARCKS, TMEM222, PMP2, NQO1, STXBP3, MYO5A, DSP, NEFM, DNAJB2, DYNC1I1, YWHAG, H3-5, EHD1, AK5, CA14, DYNLL1, PRDX6, MTHFD1, HK1, GNB2, HSPA4L, AQP4, ATP1A1, RPL12, EPB41L2, VDAC1, YWHAE, PEBP1, CCNY, UQCRC2, CEND1, MVP, ATP5F1A, GJB1, PRKCB, PCBP1, ACTBL2, KCNA1, RAB1B, GAS7, GNB1, AP1B1, REEP5, HACD3, PPP2R1A, HSD17B12, HEBP1, OGDH, SCARB2, TUFM, CLTCL1, ELMO1, PRDX5, SYN1, TUBB4A, ANXA2, SUCLA2, ARHGAP1, STX4, MAP1A, ARPC1A, SYN2, PHB2, CAPZA1, COMT, CLIC4, ALDOC, ARF5, PAFAH1B1, WDR1, GNA11, CSRP1, ALCAM, KLK6, ARL8B, MAPK3, RAB39A, MAP6D1, HNRNPA1, STXBP1, THY1, SRCIN1, PKM, NINJ2, CYB5R3, RBP1, CRYZ, UQCRB, SIRPB1, FKBP3, YWHAQ, UCHL1, ATP2B3, LY6H, RBM6, CCT6A, VDAC3, ANK3, DES, MTCH2, CDK5, CHMP6, NDUFS5, CAP1, GDI1, HRNR, TAGLN3, KIF5A, PRDX2, JUP, HSPA1L, S1PR5, AK1, LGI3, TUBB2B, SDHA, RAB7A, ATP1A3, SEPTIN2, RAN, PHB1, GNAL, DSTN, ADAP1, PIP5K1C, ANXA6, STXBP2, PSMC6, ARPC4, ATP5MF, LAMP2, RDX, MPZ, CAMK2B, BROX, EHD3, PLS3, NHERF1, TUBA4A, PRKCG, APOO, HSP90B1, ATP5PD, NDUFA5, SPTAN1, SHISA4, GPI, OLA1, ATP5MK

Column: elife-77019-fig1-data1.xlsx-3_Lysate_Myelin_MSe_545-gene_name
Genes (534): SHISA4, CD59, SOD2, GNAS, GDI2, AMPH, CEND1, DNAJA1, ARL6IP5, SH3GL2, CNTN1, DNAJA2, GNAT1, ATP6V1A, DNM2, GLIPR2, HSPD1, ANXA1, CFL2, EPB41L2, TALDO1, NCALD, WDR1, RPS27A, FABP3, NAPG, SEPTIN14, GSTM2, ATP5F1A, MAP1A, MOBP, PTGDS, HSPA9, CRYL1, TPP1, PYGB, SEPTIN9, SEPTIN8, H3-3A, RAB13, USP5, IGSF8, LDHC, TUBB4A, DPYSL4, SLC12A2, GNAT3, GNAI3, GLO1, NDUFV1, TSPAN8, ACTBL2, GAP43, TCP1, ALDH6A1, GNA14, ALDH4A1, PPP2CA, PPP3CA, PPIB, ATP12A, SIRT2, GSTP1, RAB5A, VDAC1, DDAH1, MYADM, PDHB, FBXO2, ATP5PO, SLC44A1, SEPTIN4, UQCRC1, MAP1LC3A, JAM3, POTEE, ECHS1, PLEKHB1, PFKP, HSPA4, SEPTIN2, DCTN2, TUBA4A, RAB6A, AK1, ATP5PD, ACTR1A, BCAN, RAP1B, UQCRC2, RDX, ACAT2, CRYM, GOT1, EPHX1, HSPA2, ATP1A3, FTH1, PPIA, GPM6A, GNAI2, RAB1B, PGD, ALDOC, MAOB, NDRG1, DNAJC5, RAB2A, KRAS, MAPRE3, PGAM2, ADD1, S100B, ALDOB, TXNL1, GLUL, RAB3B, RPS7, ARF5, RAB7A, PGAM4, PGK1, RAB5C, FSCN1, ENPP6, HNRNPD, RAN, PRDX1, PITHD1, PLP1, GPD1, CAP1, DPYSL3, RAB43, CKMT1A, GOT2, GPM6B, EPB41L1, PAFAH1B1, PADI2, RAP1A, AQP4, SLC1A4, LDHB, SLC25A4, ALDH2, RAB3D, VDAC3, RAB3C, LGALS1, CLDN11, HSP90AA1, HNRNPK, SLC25A22, ATP5F1B, RAB3A, CNTNAP1, FGB, YWHAE, PMP2, GNG3, SCRN1, PFKL, TAGLN2, KCNA2, TUBB2B, DYNLL1, AP2A1, BIN1, ANXA2, OMG, PRKCG, ACAT1, AP2B1, HSPA1L, RAB4B, GNB4, RAB8A, PARK7, HPCAL4, CADM4, MAP4, ASAH1, SCCPDH, MARCKS, YWHAZ, CS, QDPR, TUBB3, PACSIN1, VSNL1, DES, CCT5, PEBP1, ALDH9A1, COTL1, GNAT2, PHGDH, GAPDHS, ACOT7, SLC25A3, PEA15, PRDX2, SLC25A5, SEPTIN7, RAP2A, LDHA, TAGLN3, ATP1A4, TXNDC17, CYC1, ATP5PB, MSN, YWHAG, LYNX1, OPALIN, GPI, LANCL1, RAB39A, HSD17B12, HRNR, PPP1CB, ARF4, ACTR3, CAPNS1, ST13, STXBP1, CD81, DSTN, PGLS, GNAZ, CBR3, COXFA4, ATP4A, RTN1, GNB1, VAT1, GNG7, ENO3, TBCB, AP2M1, TUBA8, CA1, SEPTIN11, SEPTIN10, PCBP1, MOG, H4C1, TUBA1C, HADHA, HEPACAM, TRAP1, PDXK, HPCAL1, INF2, ENO2, HINT1, CCT4, EIF4H, TPT1, KCNAB2, EEF1A1, TUBB1, PLEC, SBDS, THY1, SEPTIN6, GDA, SELENBP1, EZR, AKR7A2, ATP1A1, VDAC2, SPTBN1, GNA12, NPEPPS, ANXA5, PPP2R1A, MDH2, MBP, EEF1A2, MPI, LMNA, PRNP, RNH1, PPP1R14A, PFN1, ATP1B2, PKLR, FGF1, ATP6V1B1, HNRNPU, PCBP2, CNDP2, NDUFS1, P4HB, PRDX6, RPLP1, CRMP1, ANLN, ARL8B, MT-CO2, ATL1, MAPK1, NDRG2, ACO2, CTSD, TUFM, PFN2, PHB1, HK1, RAB12, COX4I1, RAC1, BASP1, GNB3, GFAP, MARCKSL1, CSRP1, H1-6, DPYSL2, SPTAN1, FGG, DYNC1LI2, MAG, FABP5, CALR, FHL1, PURA, UBA1, CAMK2G, CAMK2B, TUBB2A, HSPA12A, CCT7, KIF15, MAPT, DNM1, S100A1, YWHAB, CAMK2A, RHOB, MDH1, GNAL, BKGD, NCAM1, GLUD1, DYNLL2, SFN, PLIN3, TMOD2, CD9, TUBA4B, CYCS, TF, PRKCB, ENDOD1, RAB35, GRHPR, GJA1, SRI, DPYSL5, SLC25A31, SNCG, UBE2N, ATIC, IMMT, CAPS, BLVRB, RAB8B, ATP1B1, ALDH1A1, CYB5R3, ALDOA, TUBB6, TKT, RAB4A, SLC25A6, CAPZA1, SKP1, GNA11, NAPB, STX1A, HNRNPA2B1, INA, NFASC, GNAI1, GNB2, RUFY3, CLIC4, SLC3A2, ANXA6, TRIM2, PRKCA, HAPLN2, NEFH, RHOC, NAPA, PGAM1, CDC42, CAMK2D, PGRMC1, PAFAH1B2, H1-2, PKM, GNPDA1, YWHAH, TUBAL3, RAB15, CNP, COMT, ALDH5A1, UCHL1, ALDH7A1, NSF, PGM1, VIM, RAB14, NHERF1, MAPRE2, PGK2, EIF4A2, RAB6B, ALAD, NEFL, ETFA, BCAS1, MAPK3, HSPA6, PIP4K2A, PDIA3, ACTN4, HNRNPA1, CYRIB, PLLP, HADHB, CKB, HPRT1, HDAC11, VCAN, EPB41L3, YWHAQ, OLA1, TUBB8, MAP6D1, CARNS1, RTN4, SNAP25, CA2, PRDX5, PCMT1, ATP5F1C, GNG12, CCT3, DNM3, SLC1A3, MIF, CADM2, TNR, TUBB, GSTM3, GNA13, GSTM4, CLTCL1, SORD, CYRIA, WARS1, DCTN1, CBR1, RAB1A, TPPP, CLTC, ADH5, HSPA8, RAB5B, UQCRB, STX1B, NDUFB11, GSN, LDHAL6A, NCDN, AKR1A1, PRDX4, ESD, SVIP, ATP5MF, HSP90AB1, GNAQ, EHD1, POTEF, AKR1B1, CADM3, CRYAB, LSAMP, SLC1A2, GSTO1, MYO1D, NEFM, HP, PRDX3, LGI3, VAPA, RHOA, RALA, PSAT1, GDI1, GNAO1, ENOPH1, ADD3, MAP1B, ENO1, RAB10, HSPA5, NME2, DDAH2, CFL1, RHOG, ATP1A2, SIRPA, VCP, NME1, HSPB1, IDH2, MAPRE1, APOD, SNCB, DYNC1H1, ARHGDIA, GAPDH, ATP6V1B2, TPPP3, TPI1, LLGL1, EHD3

Column: elife-77019-fig1-data1.xlsx-4_Lysate_Myelin_UDMSe_1268-gene_name
Genes (1256): TUBA1C, SNCG, PTGDS, NDUFB8, GRB2, PADI2, DCXR, BLVRB, COMT, NWD1, PRDX1, RDX, GPX1, CAPZA2, PPP2R5D, ACTA1, CNDP1, COX7A2, PPP2R1A, PDHB, MAG, MARCKS, RIDA, PDCD6, RPL12, HK1, ACTR1A, TXNDC17, NARS1, CRIP2, SRCIN1, NCKAP1, SDHB, DSTN, PICALM, RALA, RAB1A, PGRMC2, HSPH1, VDAC3, RPLP1, PRKCG, MBLAC2, ARL1, CALR, PGAM2, RAP1GDS1, FTL, ATP1B1, CPPED1, RAP2A, ACTR10, ALDH2, DLD, UBA1, TRIM10, PAFAH1B3, COPS8, EIF4A1, CPNE2, CHMP4B, MAPRE2, RPL15, HNRNPL, TUBA4A, DNM2, RPS20, GNB1, PURA, MYH9, PGAM4, LGI3, APEH, CAMK2D, INA, OLA1, ARL6IP5, PALM, PPA1, HNRNPR, MARCKSL1, PSMA7, RAB2A, SOD1, SERPINB6, ATP6V1B2, GPR37L1, SBSN, TPI1, PPP1R14A, AP2B1, STXBP6, TUBB4A, CAT, SPTBN4, SERPINB12, AKR1A1, SOD2, PC, AHCYL2, FBXO2, GLTP, SIRT2, PSMA5, DDX39B, PGAM1, CST3, MACROH2A1, PCYT2, PGM1, NDUFA8, NTM, IDH3A, ACP1, UQCRB, HACL2, PDHA1, SEPTIN8, RUFY3, RBM6, ATP5F1C, H1-0, NDUFB10, GSR, RAP1B, WARS1, NECTIN1, STIP1, NAPB, GSTM5, HNRNPH1, CKB, APOA1, CLEC2L, ERLIN2, EFHD1, ITGA2, RAC1, SIRPA, NQO1, GLUD2, CCT8, RPL4, CDS2, ASPA, YWHAB, HNMT, ATL1, PSMB1, STXBP3, KIF15, DYNLL2, EHD3, PGD, CEND1, PPP5C, ME1, HINT1, MAST4, UBE2M, DYNC1LI1, DECR1, ALDOC, ACAT2, PSMA6, PEPD, RPS13, AMER2, RPL18, CDC42, IDH3G, RAP2C, ATP5PD, MYO18A, PAK1, DCLK1, COPS5, NCAM2, CYCS, VAMP2, ADAP1, MTHFD1, PLPBP, LMNA, GOT1, KCNA2, NSF, GJA1, EPB41L1, HSPA9, NDUFA12, FMNL2, CD99, HCK, DSC1, SEPTIN10, RAB3A, SRSF3, ASAH1, NDUFA7, TOLLIP, RAB2B, PCMT1, MYH11, HSD17B4, FABP5, MGST3, FLG2, PLIN3, OGDH, PYGM, UGP2, CLTC, ASS1, CPNE5, PRDX5, MYH4, STRAP, HSP90AA1, RAB11B, MDH1, HNRNPA3, PHF24, SEPTIN6, ERMN, APOE, DNAJC5, AP2S1, P4HB, SNCA, TOMM70, CNTN2, CALML3, APEX1, LYNX1, QKI, PSMA3, VTA1, XRCC6, SNX3, GGCT, BASP1, TPM1, FASN, AP2M1, NAP1L4, GNAI1, ERP29, NME1, CNP, SCRN1, PITPNB, ARPC3, HINT3, ARPC1A, CNDP2, SNCB, HLA-A, CD81, FSCN1, IDH1, MRTO4, NUCLEOLIN, HNRNPC, ETFA, ECHS1, PLS3, APP, SH3GL1, RHEB, GNAQ, CNTNAP2, CAP2, CMTM5, RAB15, SLC25A3, GDI1, UBQLN2, ANP32A, GSTM2, CRYM, PDCD6IP, KIF5B, SLC25A11, NINJ2, ARHGAP1, DDAH2, TRAP1, AKAP12, PBXIP1, S100A11, ARHGDIA, TSPAN8, ANXA2, CTNND2, NPEPPS, ENOPH1, DARS1, SYNCRIP, NAPG, TNR, COXFA4, HSD17B12, RAP2B, PRAF2, SEPTIN5, NIT2, PSMA1, CLDN11, ALDH1A1, SNAP91, ANK2, NIPSNAP1, AHCYL1, STK39, ATP6V1C1, GNAO1, NDUFS4, MAT2B, ENO1, SPTBN1, HADHB, CYFIP1, RPL13, CD44, OXSR1, HNRNPDL, SYPL1, MLC1, GPRC5B, EIF2S1, PPIF, CAMK1, NAPA, CTNNA2, NHERF1, SVIP, TINAGL1, PFKL, DNAJB2, CCT4, YWHAH, S1PR5, MAPK1, CAB39, CBR3, ACO2, CYRIA, AMPH, KRAS, POTEI, PRKAR1A, QDPR, ACTN1, ACYP2, RAB5A, AK3, GNAT1, ITGB1, PCYOX1, PPP2CA, TPD52L2, OGDHL, PPP2CB, STXBP1, NDUFB11, ATP6V1E1, HMGB2, DHRS7, NRAS, PRDX3, GNB4, PTPRZ1, FLNC, RPS5, NRCAM, NUDC, FGA, CS, DAAM2, NDUFA2, ACTN4, ARPC5L, CACYBP, GLOD4, FN3KRP, TST, HADHA, LMNB2, FLOT2, DPYSL5, DBNL, PRKACB, HNRNPM, FKBP4, S100A16, KPNB1, LASP1, AK1, CNRIP1, RPL18A, ATP5PO, YKT6, GJB1, HRAS, TJP2, HSPD1, ATP2B3, HNRNPK, ATP2B4, OTUB1, ACTN2, ACTBL2, CARNS1, MYH10, OPCML, DYNC1LI2, ALDH1L1, PHYHIPL, CLTCL1, MOBP, ACO1, GNAS, ATP2A3, TPPP3, CADM2, RHOB, UQCRFS1, ACAT1, PDIA3, LDHB, RACK1, KIF5C, ALDH6A1, RPS7, GNA12, HSPA12B, DNAJB6, VAT1, FYN, CA14, HEPACAM, PAFAH1B1, ATP5F1A, GSTT1, RPSA, HP1BP3, IMMT, CDK5, LGALS1, G6PD, TMEM222, KCNA1, SFXN3, CYB5R3, GARS1, AHCY, NDUFA11, ERCC6L2, STX4, ADD3, PHGDH, PRKCE, MAPRE3, IDH3B, GNA13, FSD1, CA2, PAICS, ATP5ME, RAB1B, RPS18, VPS4A, USP5, NIF3L1, RPL3, HSD17B10, CPNE3, PPP2R2B, ATP2B1, ALDH7A1, CRYZ, RPS17, HPCAL4, RAB39A, RPS27A, ATP4A, CRYAB, MYL6B, KLC1, GSN, TKT, DNAJC6, ANXA7, EEF1A2, AQP4, NAXE, SUGT1, SEPTIN2, FAM162A, SLC25A5, IGL, HRNR, MYO5A, CYRIB, NCALD, ATP1A2, PPP1R7, PREP, SNTB1, NDUFS1, CYC1, GNG10, BCAS1, CLIP2, ARF4, LHPP, NDUFA13, UBXN6, PRKAR2B, PLCL1, ANXA6, ABAT, NEFL, HSPA2, TPPP, KHDRBS1, BLVRA, MPST, ATP6V1D, SUCLA2, ZDHHC20, PITPNA, PDXP, PKM, NUTF2, NAPEPLD, XRCC5, NDUFS8, CADM4, PIP4K2A, RAB8A, SLC25A13, SNAP25, HK2, MSN, SLC25A12, RPLP0, MIF, PGRMC1, OPA1, MYO18B, SPTBN2, NCAM1, ECH1, CADM3, BSG, IMPA1, SORD, REEP5, RPS3, ALAD, CAPN2, PTPRD, SDCBP, GLUD1, NDUFB7, ENO3, ALCAM, MPP1, GPI, NNT, CSRP1, EZR, TPM4, CAMK1D, KCTD12, PYGB, ANXA11, KTN1, CLIC5, OMG, SNX1, ACLY, SCCPDH, TPM3, PRPS1, VDAC1, GABARAPL2, PLEC, GNA14, TUBAL3, ACAA1, NEFH, ATP6V1G1, RPL30, PSMA2, CANX, PPP3CA, C1QBP, PFKP, COPS4, RAB18, HEBP1, CFL2, CCT2, FGB, HNRNPU, NAMPT, APRT, H2AX, VAT1L, DIRAS2, FTH1, NAP1L1, MDH2, CAPN1, RAB23, LAMP1, HSPA12A, MAP6, KIF16B, SLC44A1, PSMA4, PIP5K1C, PRPSAP1, LIPE, RUFY2, PARP1, ATP6V1H, ANXA1, HSP90AB1, NDRG3, PHB1, TMOD2, LAMP2, CCNY, RHOA, SUCLG1, ATP5PB, COX5A, GPD1, S100A1, PPIA, VAPA, SLC3A2, SBDS, SFPQ, GNA11, VCL, SRI, SEPTIN3, AP1B1, CYB5R2, SLC1A2, CAND1, ARL3, MYH8, APMAP, GSS, SHTN1, GET3, HDAC11, PSAT1, EPHX1, JAM3, RBP1, COX6C, CTSD, EEF2, ENO2, AKR7A2, ACAA2, EHD1, TMT1A, ATIC, DDAH1, ATP2B2, NDUFS3, SIRPB1, A2M, CNTN1, PAFAH1B2, SLC25A22, LDHA, GLS, S100A6, ATP2A2, CAMK2A, PMVK, RAP1A, ABCC4, TCP1, PNPO, NPTN, CPM, BKGD, ACTR2, TUFM, MAP6D1, HNRNPH3, VAPB, MAT2A, MPZ, FLNA, H1-10, GPM6A, SNTA1, BIN1, RAB3B, PRKCA, PTGES3, SSB, PDXK, THY1, ATP1A3, CMPK1, HPCA, COL1A2, SYNGR2, DYNLL1, ATP6V1A, UBE2N, RHOG, HNRNPA1, H3-5, ME3, NCAN, CNTRL, RNH1, RNASE1, H1-4, SETSIP, ACADVL, CD47, EIF4H, INF2, FNTA, HSPA4L, CLU, SFXN1, ORM1, ANK3, RAB43, OXR1, PLCB1, CAPS, MYH14, LRRC47, STX1A, TAGLN2, STOM, SLC14A1, SH3GLB2, ASRGL1, NDRG2, NDUFA5, NDUFB9, PHYHIP, ELMO1, PPIB, NPM1, DLG1, POTEE, LANCL2, STXBP2, FGG, C1orf198, KCNA3, FAM177A1, CD9, KLC2, PRDX2, PLAAT3, ADD1, ACOT7, HSPE1, SPTAN1, NDUFV1, PNP, DYNC1H1, ESD, RTCB, MAP2K2, RPL11, GPS1, LCP1, GAP43, S100A13, MYO1D, SNRPD3, SEPTIN14, DNAJA1, LANCL1, RAN, RAB4B, CNN3, UBE2V1, VIM, HECTD4, RPS2, UBE2NL, PTGR2, RPL9, SORT1, DYNC1I1, LGALS3BP, FABP7, F3, RPS24, KIF5A, MAP1B, NDUFS7, PFN2, CAPZB, PTP4A2, PITHD1, ANXA5, ARPC4, DUSP15, ADAM23, RAB7A, RAB39B, UCHL1, PRPH, RAB14, PPA2, CRYL1, LPAR1, SRP14, SEPTIN11, CTSB, RAB6A, GNG3, SLC2A1, SYN2, YES1, HSPA4, HSPA1L, GFAP, RHOC, EPB41L2, PCBP1, SKP1, HMGB1, CNTNAP1, ARPC2, ST13, ELOC, EFHD2, SELENBP1, CDK18, DNAH17, HACD3, TPD52, CRMP1, AHNAK, HAGH, SLC25A31, RAB8B, TUBB8, SRM, GNAZ, TUBA8, CAPNS1, PKLR, RPL22, SNX6, HPCAL1, EIF5, DCTN1, NDRG1, ERLIN1, ARHGEF18, RUVBL1, DSP, STX7, PPP3CB, DCTN4, TUBB2B, DNAJA2, GLIPR2, AGBL2, NDUFS5, PDIA4, ACTR1B, CISD1, GDA, HSPA5, MAP2K4, CHCHD3, ATP1B2, TALDO1, SYN1, DES, HAPLN2, PHLDA3, PTPA, CD38, MAOB, SH3GL2, NDUFA10, EEF1B2, ATP5MF, PIP4K2B, SDHA, CAMK2G, TUBB4B, RTN3, CCT3, GM2A, TXNL1, PSMC3, TUBB, MTCH2, VPS29, ZNF469, FIS1, PFN1, PRKCSH, SAR1B, CKMT1A, GLO1, FLOT1, TUBB2A, NDUFA6, VCP, KIF2A, HPRT1, ANLN, CAP1, YWHAZ, RPS8, MT-CO2, HNRNPD, BROX, RALB, HSPA8, CAB39L, PRXL2A, BPNT1, NME2, NEGR1, ARHGEF2, CDC42EP1, EIF4A2, FH, KLK6, S100B, AP2A1, PCBP2, CLASP2, RUVBL2, DPYSL2, TBCB, RAB4A, NDUFS2, SHISA4, GDAP1, ATP12A, OSBPL1A, NEFM, PEA15, PIN1, CFAP74, ALDH4A1, PDE1C, HSP90B1, SLC12A2, COPS6, CYFIP2, CORO1B, COX4I1, VSNL1, PHB2, GSTP1, CCT7, CD82, NDUFA9, SLTM, ARL8B, JUP, SYP, DCTN2, HNRNPA2B1, CD200, MYADM, VDAC2, CAMK2B, SEPTIN7, PSAP, AARS1, KBTBD11, DMTN, RAB6B, MVP, OPALIN, DNM1L, ADAM22, H4C1, ATP6V1G2, SEPTIN4, H1-2, LZTS2, TRA2B, ACTR3, H1-6, IDH2, LTA4H, RPS19, ADAM10, GNG7, GOT2, VAMP3, MOG, YWHAQ, ARL8A, NDUFV2, RAB13, ALDOB, ATP5F1B, MPP2, H3-3A, DYNLRB1, HMOX2, PFKM, LLGL1, CAPZA1, AKR1C3, GPX4, HADH, DLAT, TRIM2, ENDOD1, RAB10, PRDX6, SEC14L2, CTNNA1, PRKCB, PACSIN1, SSBP1, C3, RAB35, MAPT, DSG1, HLA-C, CSE1L, EIF5A, GDI2, SGTA, AKR1B1, LGI1, TF, CLTA, RPS3A, MAP1A, TSPAN15, GSTM3, MBP, SYNJ1, UBE2V2, SLC25A4, PSMD2, TLN1, MYO5C, CCT5, CHMP6, PTMA, VBP1, YWHAG, ATP6V1B1, PSMB3, TPP1, GMFB, VPS35, ALDOA, CLIC1, GLUL, CLDND1, GNPDA2, RAB21, CD59, GNAI3, FHL1, PEBP1, PTPN11, KIF21A, CA1, PRNP, PRPSAP2, CORO1A, CPNE6, MTAP, FN3K, GRHPR, FKBP1A, FKBP3, NCDN, PGM2L1, RAB22A, PARK7, GAPDH, ARF6, RANBP1, SERPINA3, RPL7, CTNNB1, MPI, UQCRC2, DDX17, PLLP, ALDH9A1, CFL1, ABHD10, NDUFB1, SLC1A3, MAP1LC3A, SLC44A2, PLP1, LY6H, PSMC5, CDC37, APOD, ARPC5, PPP2R2A, TECR, YWHAE, TAGLN3, NDRG4, PGLS, RAB5B, DLST, UQCRC1, PPP3R1, MAP4, ANXA4, DYNC1I2, DNM3, DDX1, GANAB, EEF1A1, YARS1, COX6B1, SET, SAR1A, COTL1, RPS16, OXCT1, MAOA, ETFB, PAK2, MAPRE1, TUBB6, RTRAF, ADH5, HDHD2, GPD1L, GAS7, NIPSNAP2, RPS14, VCAN, BDH1, NAGK, GSTO1, PPME1, ENPP6, VPS13C, SCARB2, CDH2, ADD2, EPB41L3, METAP2, SEC22B, SEPTIN9, CCT6A, MAPK3, ACOT13, EEF1G, HSPA6, PMP2, P2RX7, ATP5F1D, PSMC6, FERMT2, STX1B, SERPINA1, MAP2K1, PLEKHB1, RAB5C, KHSRP, GNAL, CTTN, HSPB1, TPT1, HP, EEF1D, GSTM4, HNRNPH2, GNB2, ATP1A4, AHSA1, PGK1, CYB5B, GNAI2, CLIC4, SRSF1, KCNAB2, DPYSL3, PA2G4, ECHDC1, BDH2, PLCD1, RTN4, APOO, FGF1, TNC, AK5, LSAMP, DNM1, PPP1CB, SYT1, USP14, FOLH1, SLC25A6, WDR1, ATP5MK, MYL6, AGT, RTN1, PRDX4, ATP1A1, TUBB3, GNG2, STX12, DPYSL4, NFASC, CUTA, GNG12, ARF5, LAP3, ALDH5A1, RPS4X, IGSF8, GNG5, DCTN3, RAB30, FABP3, NUDT5, CBR1, HSDL2, GNPDA1, IPO5, GPM6B, AP2A2, BCAN, CAPG
